Paper: PMC6072139
Source: Rummagene, which extracts columns of genes from supplementary tables. Genes are given as human symbols even where the study used another organism, and not in the table's order.

Column: mmr-18-02-1263.nxml--Gene
Caption: interaction pairs (Fig. 3). Furthermore, nodes with highest degrees in the network were analyzed. **Table I**  Top 30 nodes with the highest degreesBUB1AURKBCDC20UBE2CCCNB1TPX2TOP2ANCAPGRRM2BIRC5MELKCCNB2CHEK1HMMRDTLCDKN3DLGAP5BUB1BTYMSNUSAP1ASPMGINS2ZWINTCEP55MCM4FOXM1TP53
Genes (27): ASPM, AURKB, BIRC5, BUB1, BUB1B, CCNB1, CCNB2, CDC20, CDKN3, CEP55, CHEK1, DLGAP5, DTL, FOXM1, GINS2, HMMR, MCM4, MELK, NCAPG, NUSAP1, RRM2, TOP2A, TP53, TPX2, TYMS, UBE2C, ZWINT
